Gene lists read by software from the paper's tables and supplementary files (Rummagene). Names were converted to human gene symbols, whatever the organism studied; row order is not kept.

Genes (10): ADCY2, CEP120, CFTR, COL27A1, KCNIP4, MTURN, NALCN, PAMR1, SCUBE3, VIPR2
Column: animals-15-01178.nxml-Table_2-Gene

Paper: PMC12023961
